Gene lists read by software from the paper's tables and supplementary files (Rummagene). Names were converted to human gene symbols, whatever the organism studied; row order is not kept.

Genes (6): ACSL1 COL1A1 COL4A2 COL6A1 GAPDH PC
Column: PRP2-12-e70025.nxml-TABLE_1-Gene

Genes (19): ACSL1 ALOX12 ASPN COL1A1 COL4A1 COL4A2 COL6A1 COL6A2 COL6A5 F13A1 FABP4 FBN1 FGL2 ITGA2B ME1 MFAP2 NPNT PC PF4
Column: PRP2-12-e70025.nxml-TABLE_2-Gene

Paper: PMC11472809
